Source: Rummagene, which extracts columns of genes from supplementary tables. Genes are given as human symbols even where the study used another organism, and not in the table's order.

Genes (11): CXCL10, CCL26, IL4, IL10, CCL22, CRP, CCL13, CCL2, CCL3, CCL17, CCL4
Column: 41598_2024_Article_74196.nxml-Table_2-Biomarker

Genes (10): CCL17, CCL4, IL10, CCL2, CCL26, CCL13, CCL3, CCL22, CRP, CXCL10
Column: 41598_2024_74196_MOESM1_ESM.docx-1-Unnamed_0

Genes (12): CCL17, CXCL10, IL6, CRP, CCL22, IL2, CCL4, CCL2, CCL13, IL10, CCL26, CCL3
Column: 41598_2024_74196_MOESM1_ESM.docx-3-Unnamed_0

Paper: PMC11452205
